Source: Rummagene, which extracts columns of genes from supplementary tables. Genes are given as human symbols even where the study used another organism, and not in the table's order.

Genes (24): RPGRIP1L GPM6B NLRC5 KPNA5 NEBL PLAG1 CDKL3 ZFP30 SLC25A13 RTN3 LRRC28 DENND6A DGCR2 DCP1B PIGH SLC22A3 LRRC1 SAMD4A LCORL CCDC77 PDSS1 REXO2 ZNF664 MUSK
Column: 1471-2164-10-518-S3.xls-Sheet1-Symbol
Caption: In our data, **3**  Additional file 3Novel transcript variants represented by clone ID. Novel transcript variants and their respective EST clones are listed. The headings are defined as follows: "Clone ID" is the clone ID for the novel transcript; "AccNo(5'-end)" and "AccNo(3'-end)" are the accession numbers of the 5'-end and 3'-end sequences from the same clones, respectively; "SiteType" is the pattern of alternative polyadenylation relative to the reference sequence; "PolyA_DB2" identifies if the 3'-end ESTs are in PolyA_DB2 database; and "AssSeq" are the assembled sequences for each clone. The upper and lowercase indicate the 5'-end and 3'-end sequences, respectively. "AssSeq" does not represent the full sequences for the same EST clones. "SiteType", "AccNo" and "PolyA_DB2" have the same meaning in subsequent tables  Click here for file

Genes (10): DLL1 MAPK14 MAPK9 TNFRSF1A IL16 PIAS1 PDCD6IP DGCR2 STAMBP IL19
Column: 1471-2164-10-518-S4.xls-Sheet1-Symbol
Caption: should be located in the poly(A/T)-tailed ESTs. Primer sets were listed in Additional file **4**  Additional file 4Amplification of novel transcript variants. The headings are defined as follows: "AmpSeq" is the amplified cDNA sequence; "PCRlength" is the PCR product length; "ProteinSeq" is the putative protein product from the "AmpSeq"; "ProLength" is the protein length in "ProteinSeq"; and "FirstPrimer(5')", "FirstPrimer(3')", "SecondPrimer(5')" and "SecondPrimer(3')" are the first and second primer sets, respectively. All the primer sequences are given in 5' to 3' orientation  Click here for file

Paper: PMC2784480
